Paper: PMC12432587
Gene lists read by software from the paper's tables and supplementary files (Rummagene). Names were converted to human gene symbols, whatever the organism studied; row order is not kept.

Column: nihms-2107259.nxml-Table_1-Unnamed_1
Genes (18): PSMD13 PSMC4 PSMD14 PSMD12 PSMD7 PSMC2 PSMC6 PSMD8 PSMB5 PSMD11 PSMB1 PSMD6 PSMA1 PSMB7 PSMD2 PSMA6 ADRM1 PSMD3

Column: NIHMS2107259-supplement-1.pdf-7-Percentage_Editing_of_one-shot_CRISPR-Cas9_Knockouts
Genes (5): PSMD11 PSMD8 PSMA6 PSMC4 PSMD1

Column: NIHMS2107259-supplement-1.pdf-8-CRISPR_knockout_guides
Genes (23): PSMC2 PSMB5 PSMD12 PSMA6 PSMD13 PSMC6 PSMD4 PSMD2 PSMD7 KIF11 PSMD11 PSMC4 USP14 PSMA1 PSMD3 PSMB1 UCHL5 PSMD14 PSMB7 PSMD8 PSMD1 ADRM1 PSMD6

Column: NIHMS2107259-supplement-1.pdf-9-SAS6
Genes (22): DYNC1H1 PSMD6 PSMD8 PSMD13 PSMA1 PSMD1 PSMB1 PSMD3 PSMD11 GAPDH PSMB7 PSMD7 PLK4 PSMC4 PSMC6 PSMA6 PSMB5 ADRM1 PSMD14 PSMC2 PSMD2 PSMD12
